Gene lists read by software from the paper's tables and supplementary files (Rummagene). Names were converted to human gene symbols, whatever the organism studied; row order is not kept.

Genes (25): ACSL1 RPL22L1 PDGFC ROBO2 EIF5A2 AKAP6 XKR6 CDKAL1 ITGB6 SLC9B2 MGA ZNF236 ARL15 NOSTRIN WDR41 RREB1 TSBP1 SCYL1 NAGLU TCF7L2 CTRB1 TTC28 ACE SLC2A2 C2
Column: 12020_2024_3766_MOESM2_ESM.xlsx-Supplementary_Table_3-Unnamed_12

Genes (23): ITGB6 RAB40B RALY CENPU AP1B1 G6PC2 STAT3 COASY NOSTRIN ZNF236 TSBP1 CSK CYB561 LTBP3 SLC9B2 CTRB2 SKIL LTK CCND2 KLHDC10 MSH5 SLC2A2 RREB1
Column: 12020_2024_3766_MOESM2_ESM.xlsx-Supplementary_Table_3-Unnamed_13

Paper: PMC11291565
